Paper: PMC12087129
Source: Rummagene, which extracts columns of genes from supplementary tables. Genes are given as human symbols even where the study used another organism, and not in the table's order.

Column: 40104_2025_1184_MOESM1_ESM.xlsx-Supplementary_Table_S2-Unnamed_2
Genes (1304): ADGRF5, SNAI2, PRSS23, LLGL2, PLEKHH1, YPEL4, BTBD3, CCL14, CLCN2, RGMB, SHMT1, BCAR1, BTNL9, ENPP7, NOSTRIN, KANK1, GREM1, SOWAHA, C3, COCH, PROSER2, SATB1, ID4, ST3GAL6, MYO7B, SLC13A1, CYP2S1, IGFBP2, APOBEC1, TM6SF1, NHERF4, MEP1B, LEF1, ACE2, LRATD2, PMEPA1, NUP62CL, UPK1B, KCNE3, KIAA0930, ETV1, TMEM125, RNASEL, ISG15, VWF, CFAP410, ADIPOQ, NPR1, CDHR5, GPR141, CCDC80, DHCR7, MME, GLOD5, UBD, LGALS13, GIP, BPNT1, HS3ST3B1, PDXP, NTSR1, PATJ, FAT1, PRSS8, TMEM92, ASS1, ACTA2, GATA5, CCDC120, RASL11A, OSMR, FGFR3, TBATA, C6, AQP8, SHISA3, KCP, CHST15, RAB38, ASL, DNAJC22, GRAMD2B, SPP1, EPHB6, PPFIBP1, KLF2, KLF1, GALM, C17orf78, HES4, SPINK4, TBX18, MMP9, BEX3, PRELID2, SLC15A1, MFAP2, RHOU, MAP3K1, XRRA1, PLA2G12B, ELMO3, GRAMD1C, CD226, NPNT, CRACR2B, APOE, TMEM45B, LUZP1, CCN1, CDH13, SLC35F2, APOA1, ABCC2, SLC67A1, MYL9, BTC, DNAJC6, TNNI1, AP1M2, RAVER2, CDH1, RHAG, LNPEP, CCR9, UGT8, SDC1, CFL2, TENT5C, COL14A1, NME4, SH3GL2, REM1, PRTN3, NUPR1, CIDEC, EMILIN1, ALOX15, PRELP, KRT20, CYP4F3, PTGIS, GHR, PDK4, SLC28A2, DGKG, ANGPTL2, KLRG1, BCL2L15, P2RX1, TSPAN2, STAP2, RHCE, ABCB6, RAPGEF3, S100A12, IGSF8, ZBTB16, SLC1A1, NPTX1, KLRD1, S100A8, ADORA3, GAS2, CDX2, PRR15, MERTK, NMNAT1, EPHA1, PGLYRP1, CAVIN1, RPA3, LMNA, TUFT1, IL1R1, PALLD, LAMC1, CCN2, PHLDA2, FJX1, ZNF366, ITGA7, P3H2, TRIM10, GALE, TCN1, ALAS2, GNA11, PCOLCE, SLC30A4, COL4A2, NR2F1, ERMAP, SERPINB1, C1QTNF1, STXBP6, FAM180A, MPIG6B, FABP4, TRAK2, MMP11, LEAP2, PLB1, ABTB2, DPYSL3, CACNA2D1, DPP4, FBLN5, NPC1L1, PDLIM3, KRT8, BCAM, PPARA, OSCAR, C2CD4D, PACC1, AKR7A2, CASP7, ENTPD5, MCTP1, FBN1, VSIG4, UPP1, GFI1B, OTOP2, ACHE, SCML4, DHRS1, CNN1, MUC13, TMEM61, FGR, SERPINF2, TPM4, SPINT1, ACTC1, EXT1, OLFML2A, ADGRL1, SLC22A16, ATP10B, KRT18, GSTO1, EHD2, HENMT1, TBX2, G6PC1, ARHGEF16, APOC3, NAGS, GPX8, STX2, ALAS1, ATP8B4, CCL11, NDRG4, LUM, CLEC3B, BMP3, CD69, AFAP1L2, NR4A2, GLCCI1, CMKLR1, TCEA3, HEPH, CPT1C, RERG, ENPP3, LIMS2, CRIP2, CD3D, GPA33, TRARG1, ZNF831, MNDA, PRDX2, PERP, TIMP1, ESPN, DGAT1, DPT, LZTS3, BEST4, TRIB3, IGSF9, CLEC14A, HSD17B2, MAOB, CD1B, NKX3-1, CA3, TINAGL1, SPDEF, ARHGEF19, MRM1, FKTN, MSMO1, MMP19, EHF, FBXL12, CLEC4G, MARCHF8, PHF19, ACKR4, EPB41L4B, GPM6B, DLG3, CAMK4, SLC9A7, CDH17, H6PD, PYCARD, PDGFRB, SERPINB5, RCAN2, MST1R, ALDOB, EHHADH, IL12RB1, RAG2, SGPP2, DSC2, CREB3L3, MAPK6, DNTT, TFDP2, PLVAP, GGT5, DAGLB, BLVRB, TGFBR3, CHP2, LRRC19, FAM131C, SUSD2, ANGPTL4, SIGLEC1, ACOT11, PLPP2, CAMSAP3, PGBD5, ALOX5, NELL2, CCL25, WT1, RGS2, YBX2, SLIT3, CARMIL2, CIDEB, GCG, PXDN, THRSP, RETN, APOB, PAEP, ELANE, PROCR, GLDC, CYP51A1, GZMA, ABCD3, JUNB, ECM2, PIGR, ICAM4, TAGLN, CTSV, NEXN, ST14, ABCA6, RETNLB, FLVCR1, SFRP2, CYYR1, HNF1A, MARVELD3, SLC6A8, FBLN2, MAL2, STC1, PPP1R14A, SLC5A1, TMEM139, TBC1D8B, C11orf86, OASL, TLCD4, HSD11B2, TOX2, SUGCT, DYRK3, PRR13, EPS8L2, PIK3IP1, SLC25A21, INMT, SERPING1, COL1A1, ALOX5AP, C5AR2, SERPINB10, HKDC1, FMO1, SPIC, CAV2, MREG, FA2H, SACK1H, SLC16A5, BGN, JCHAIN, SAPCD2, AGR2, ADIRF, GRTP1, TBX21, MAP3K21, SLC51B, FMOD, PPAT, FBP2, P3H3, RAB15, AP3M2, SLC7A9, RNF43, CARMIL1, MAPK13, MEDAG, CD209, MYORG, CDC42BPG, DSP, CISD3, ALDH1B1, SLC25A34, PHLPP2, ARHGAP29, EPHX1, TMEM238, MPO, GIPC2, PKIB, ENPEP, COXFA4L3, VNN1, HHLA2, SLC22A15, DDAH1, NLRP6, LGR4, CLMP, TJP2, RAB27B, PCOLCE2, PLPP3, WWC1, CILP, RAPGEFL1, SLC35G1, ACE, KAZALD1, SLC6A20, FABP6, TREH, PLOD2, NTS, MSRB3, MOGAT1, KCNJ13, AP4B1, SLC34A3, B3GNT5, VIL1, PDE2A, SLC26A3, MADCAM1, LIMA1, AGTR1, FGFR1, IL22RA2, BTNL2, SMPD3, PCSK5, COLEC12, HHIP, XPNPEP1, MRC1, MYO1A, SSPN, EBF3, CXCL8, TRIM15, SRXN1, MYB, WIPI1, TLE1, CYP2D6, ITPRIP, ADGRD1, ZNF683, CBX2, GFPT2, COL4A1, GSE1, HBZ, LSR, NTN5, PLIN1, CPS1, SLC14A1, CD1E, SFT2D2, PADI4, LTF, LAMA4, PACSIN1, LGALS3, ANXA1, PAPSS2, CALML4, SULT1E1, TNS4, CPXM1, ITIH5, FLVCR2, ACKR3, ELOVL3, MEIKIN, RAB17, NID2, MYLK, HNF4A, PARP3, PLPPR3, CCDC68, CCDC3, IRF6, TNS2, XPNPEP2, KCNQ1, PTPRH, LPL, SLC25A5, EPX, SLC5A4, MARCHF2, FAXDC2, MFAP4, TRPC6, MOB3B, RAG1, IL1A, MYH3, WIPF3, ABHD6, TMEM236, PDZK1, GDPD3, SPTA1, MYRFL, COL5A3, ROS1, EPCAM, VDR, GALNT17, EPB41L3, SAMD13, RORA, NEBL, MTMR8, MEOX2, SLA, SLCO4C1, SLC19A3, TPM1, TFF2, STOM, F2RL2, STAB1, NUDT12, SEMA6D, CAMK2N1, F2RL1, CEBPE, BEX1, UNC93A, AIF1, MISP, F7, DPEP2, C7, TMIGD1, SLAMF1, DES, ATP8B1, CD177, SERPINE2, GPR162, F13A1, MGAM2, SLC27A4, MPZL2, CLDN4, TCF12, SFRP4, SPINK1, UNC5CL, SMIM5, CES1, LCN2, NOTCH3, OTUD1, RORC, CCDC180, HBM, BMP2, AQP10, SLC3A1, CCL2, F5, SULF2, HSD17B11, CDH11, CD4, TMEM54, HDAC4, BPGM, FBXO9, MAP7, SPTB, HEPACAM2, ABCA5, FAP, PLA1A, S100A4, PLIN4, BAHCC1, IL33, RTEL1, NKX2-3, TAGAP, SEPTIN5, SULT1B1, SPATS2L, CASP3, CLRN3, DNM1, ECHDC2, FRK, TGM2, CA2, LAMB1, GYG2, CDH5, DGAT2, RBM47, PLLP, PLSCR4, TSPAN1, PLXDC2, EPOR, RBP2, JADE3, BEX4, PLAT, CRYZ, MAPKBP1, COL3A1, TBX3, PPBP, IFNLR1, BCL7A, PTX3, BCL9, TSPAN15, IL1R2, CHODL, CAPN5, NPHP1, MAP3K2, BKGD, KLF5, C1orf115, CFTR, MGST2, ARHGEF5, MMP13, STMN2, MYO1D, DAO, RAB19, ITGA3, OLR1, ABCA9, ANXA4, SLC44A4, HMBS, MSI2, CHCHD10, CSGALNACT1, C1orf210, EREG, TRIM36, CCL4, AEBP1, TTC7A, FBP1, AZU1, VLDLR, GPX3, MBOAT1, FAR2, TMCC3, SLC39A4, FLT4, TLDC2, SPINT2, PNLIPRP2, FABP5, PLSCR1, ADD2, NES, MTF2, OAS1, CTSL, GNA14, ANXA13, PARD6B, FOSB, RSAD2, AKR1E2, P2RY8, SERPINH1, ATG4A, DPEP1, CMTM8, ABAT, NR2F6, RGCC, ACP3, SEMA3B, TMEM171, RILPL2, MMRN2, PAX5, ARSB, PTOV1, TPK1, MTMR11, DCBLD2, MALRD1, EPB42, PHGDH, APOD, ELOVL4, DRC1, SFRP5, LZTS1, COL6A1, ENTPD8, ALS2CL, BCL11B, SLC16A6, GATA4, PIMREG, LBP, CHAC2, ALDH1A1, BMF, PTK7, NID1, XCR1, CDS1, RHPN2, SLC49A4, ATP1B1, GSTA4, IL22RA1, ZCCHC24, SCIN, TCF7, SLPI, FOLR2, SLC10A2, GALNT4, MS4A10, BPI, AIG1, MTSS2, SRPX, TMEM102, SPON1, PRSS16, PAM, BLK, IL18RAP, ESRP2, GAREM1, ENPP6, FERMT1, NQO1, C5, REG4, P2RY13, BCR, ADORA2A, SALL2, FMO5, CXCL2, SLC25A15, CDHR2, DEFB1, RIPOR2, COL6A2, GPIHBP1, PLEKHA6, BAIAP2L2, CCL17, TRIM40, MMRN1, POSTN, SNCG, HBE1, CLDN5, SBSPON, MFSD2A, TRMO, ESRP1, LYVE1, TFF3, SELENOM, PMP22, BMPER, XKR9, SI, PECAM1, ITGA8, UROS, CLDN7, CPAMD8, SULT1C3, NAPSA, TREM1, LAMC2, PTCRA, DDC, ZBTB32, SRD5A1, C3orf52, MTUS1, KREMEN2, ADIG, SOX18, PLAUR, CA7, GUCA2B, NOXA1, SLC23A1, OVOL1, ZNRF1, COL6A3, STMN1, ABCG5, CASP1, MMP2, ELN, MRGPRF, CD163, EFEMP1, THBS4, WNT16, MZB1, MARCKSL1, ARSG, PDGFC, TMEM253, PI15, SST, CD8B, C13orf46, GPAT3, SLC25A39, MTTP, CDA, HACD4, FRMD6, TRIB2, SYNPO2, TJP3, TMEM170B, RARRES1, GATA3, VSTM1, GJA4, NCF1, PCP4L1, LRRC10B, PLS1, IDH1, CLDN3, ARHGAP33, GPR15LG, SH2D1A, LMO7, SMPDL3B, NR1I2, S100G, CCL21, FAM234A, FRZB, BCL2L14, C19orf38, AGTPBP1, CCDC85C, HOXA5, SLC5A8, SLC13A2, PDE4B, CD8A, PRRX1, SOAT2, MACC1, TBX1, STRADB, COX4I2, TUBB1, ABI3BP, ITGAE, BNIP5, AGMAT, GPR183, CHST4, NCK1, DPRX, FECH, PTPN13, TGFB1I1, KCNIP3, CRISP3, NR1H4, SIT1, LRRC18, ECSCR, PTGS1, OLFM4, LRP4, ENTPD7, FBLN1, CXADR, MMP1, TRIM58, ACTG2, ANKRD40CL, VIPR1, UST, RDH11, PLD1, CDCP1, TIPE3, YES1, BATF2, GATA6, MSC, MXI1, LSAMP, FAM167B, TBXA2R, CNDP2, SERINC2, ADGRG5, FERMT2, ERBB2, NAA80, GPC3, SIK1, NR5A2, DAB2, MMP14, FMO2, CAVIN2, HBB, AGT, TFPI2, RASA3, TFRC, HAAO, TMEM150C, FGFR4, CDH2, PCDH18, SOX6, AOC1, KHK, CTH, CHRDL1, SPON2, PROM1, PHF10, PEX11A, DQX1, GCA, SYTL3, PLAC9, SOX13, ACSL6, MAPK11, NHSL3, SLC9A3, GAPT, RHEX, DMTN, MEGF9, FABP2, SORD, NFE2, MYH11, CES3, VCAM1, MMP8, MYO15B, CDKN2B, PEAK3, PRADC1, UHRF1, C1orf116, KCNN4, ITPK1, APOA4, HPGD, SLC22A6, CHMP4C, AREG, TLX1, IRF7, ADGRG3, ENGASE, MARVELD2, HAPLN4, PLEKHA7, SEC16B, PHETA1, ADRA2A, AVIL, CSTF2T, PPP1R3B, HMOX1, COL15A1, CTC1, FLNA, CSF1, PRKG2, RAB25, EFNA2, ANKLE1, MTURN, LCK, ITGA9, FSTL1, TUBAL3, FKBP10, CROT, PC, BMX, CFAP57, MARCO, PLIN5, NR0B2, DLL1, CSF3R, MS4A7, SLC39A5, MS4A8, ANTXR1, LRATD1, ANPEP, STYK1, MGAM, MYO5B, GOLT1A, MSI1, LRRC1, TRPM4, RNF128, COL17A1, FAM110D, TSPAN11, CCRL2, TIMD4, PTPRF, EGFL7, GATA1, TNFRSF9, SDSL, SPNS1, EFNA4, CLCA1, SLC44A3, BAIAP2L1, SFRP1, PRSS57, TCF21, MYH14, ANKS4B, KIF18B, DCBLD1, CORO2A, EPAS1, POF1B, SLC18B1, GPR82, BCL2L1, CRYBG2, PKP2, MMP15, LGALS4, ANO9, DACH1, HLA-DOB, CFB, CA4, ELF3, HS1BP3, COPZ2, GPRC5B, CASS4, EPHA2, GSDMB, TMC4, CCL19, TSPO2, GAL3ST1, NEIL1, TREML1, PLEKHA5, ANK1, PLEK2, NR2F2, FGFBP1, FZD1, H2AC25, LIPH, IFTAP, TRPS1, F12, GLYCTK, EPS8L3, ATP5IF1, ATP7B, CXCL9, ERICH4, PLCB3, PRRX2, RHOD, CLEC4F, PKP3, FAM53B, PRRG4, SH3D19, SLC5A9, B3GNT8, FADS3, NHSL1, TM4SF20, TMPRSS2, FAAH, RNASEH2B, DKK2, ACSL3, WWTR1, PM20D2, CD300LB, ART4, RIPOR1, PKIA, SMTN, SLC31A1, PLEKHG6, DEGS2, CEP170B, OSR2, XPO7, CMTM2, SMOC1, TMEM184A, HSD3B7, KANK3, ATP2C2, DNAI4, CFI, ITGB3, HNF4G, IBSP, ATP4B, DSG2, ENDOD1, FZD5, PLK2, NRGN, ENPP1, DGKZ, ITGB7, SGIP1, FAM3B, PARVB, AQP11, PHC3, MYO6, CA13, CUBN, CLDN23, MT3, SOWAHB, NECTIN3, GANC, UROD, TNFAIP6, DLG4, CAV1, ABCA8, NEURL2, TM4SF4, MYBPH, GSX2, TENT5B, AKAP1, USH1C, TESPA1, PIK3R3, SLC4A1, CHGA, HAVCR2, COL5A2, SLFN14, RHOJ, CLIC5, CLEC1B, SPSB4, FAM209B, CDH24, PPP1R16B, SLC51A, CHIT1, OCLN, GOT1, LOXL2, CA1, ARG1, HTRA3, TMEM9, SDC2, SDS, FCN2, GPR84, GNLY, PCK1, SLC39A8, GPX2, FMNL3, RAB44, TAC4, PDPN, F8, MS4A12, LYPD8, ST6GALNAC1, SPARCL1, GPT2, C4A, HDAC7, LDB2, ARPP21, GCNT3, LRRK2, ATP1A1, AHSP, RTKN, SLC9A2, FAM162A, MYL4, CCDC69, DNAH17, LY86, NAALADL1, HK3, LTBP1, ERMARD, SLC2A5, QPCT, MFAP5, CCL26, CKB, CD79B, AMN, CPED1, ALDH5A1, IGFBP4, DOP1B, MARCHF3, PCED1B, TMCC2, DDX60

Column: 40104_2025_1184_MOESM1_ESM.xlsx-Supplementary_Table_S4-Unnamed_1
Genes (33): DHX58, FUNDC1, FBXO39, KHNYN, ENDOV, RIGI, IFI44L, LMBRD2, C2orf69, IFI44, PARP14, ADAM10, MX1, ZBP1, TRANK1, VPS4B, ZNFX1, UBE2L6, PARP12, IQGAP2, OAS2, MX2, LCOR, EPSTI1, VCPIP1, SLC25A28, IFIT5, KRAS, NMI, IFIH1, UNC45B, CMPK2, EIF2AK2

Column: 40104_2025_1184_MOESM1_ESM.xlsx-Supplementary_Table_S8-Unnamed_7
Genes (31): KHNYN, ADAM10, VCPIP1, CMPK2, ZBP1, C2orf69, IFIT5, PARP14, MX2, ZNFX1, UNC45B, NMI, PARP12, EPSTI1, KRAS, IFIH1, RIGI, ENDOV, OAS2, FBXO39, IQGAP2, MX1, IFI44, TRANK1, LMBRD2, IFI44L, SLC25A28, EIF2AK2, UBE2L6, LCOR, DHX58
